Paper: PMC11804299 (part 3 of 3)
Source: Rummagene, which extracts columns of genes from supplementary tables. Genes are given as human symbols even where the study used another organism, and not in the table's order.

Column: ALL-80-570-s003.xlsx-C5-gene
Genes (291): ABHD2 ACER3 ACSF2 ACSL4 ACTN4 ADGRE1 ADGRE2 ADGRE5 AGO4 AKT1 ALOX15 ALS2 ANXA6 ARAP3 AREG ARHGAP10 ARL4C ARPC3 ARPC5 ATG4B ATM AVL9 BASP1 BCL6 BHLHE40 BIRC3 BSDC1 BTG1 BTN3A1 C3AR1 CACNG6 CACNG8 CALM2 CAMKK2 CAT CCDC170 CCL3L1 CCL4 CCR3 CD24 CD302 CD44 CD52 CD55 CD69 CD74 CD84 CDK11B CEACAM1 CIITA CKAP4 CNBP COA8 CORO2A COTL1 CSF2RB CWC25 CYBB DAPK2 DBI DDX18 DDX6 DSC2 DUSP6 DYNLL1 EFHD2 EGR3 EHBP1L1 EIF3A EIF4B EML4 EMP3 ENTPD1 EVL FAM32A FBXO33 FCGR2A FES FFAR2 FGD3 FGL2 FLNA FLOT1 FOS FOSB FOXN3 GALNT6 GAS7 GFOD1 GMFG GNAQ GNAS GNG2 GRK6 GSTM4 H1-0 H3-3A HERC1 HIF1A HLA-A HLA-B HLA-DRA HLX HM13 HMGB2 HMGN1 HNRNPA0 HNRNPH1 HRH2 HSP90AA1 ID2 IER2 IFRD1 IKZF1 IL2RG IL33R IL5RA ILF3 IQGAP2 IRS2 ITGA4 ITGAM ITGAX ITM2B IVNS1ABP JUNB KDM5A LAMP1 LCP2 LDHA LGALS12 LGALS9 LITAF LPGAT1 LPIN1 LRRFIP1 LRRK1 LST1 LTB MARK3 MBP MEGF9 MKRN1 MLF2 MYD88 MYL12A NAA60 NADK NAGK NBPF10 NBPF11 NBPF14 NBPF20 NBPF26 NBPF3 NCF1 NCOA4 NDUFS6 NECAP1 NFIL3 NFKBID NLRP1 NSFL1C NXF1 ORAI1 P2RY13 PABPC1 PADI2 PAIP2 PAK2 PAPSS1 PBRM1 PBXIP1 PCSK7 PDK4 PDZD8 PGD PGLYRP1 PIH1D1 PIM1 PLIN2 PMP22 PNPLA6 PNRC1 POLR2J3 PPDPF PPP1R18 PPP2R5A PRKAR1A PRPF38B PSAP PSMA7 PTBP3 PTEN PTPN12 PTPN7 RAB3D RALB RASSF1 RBM3 RCSD1 RELA RFLNB RHOA RNASE2 RNF149 RNF24 RPAP3 RPL14 RPL27A RPL30 RPL31 RPL34 RPL35A RPL38 RPS13 RPS14 RPS27 RPS29 RPS6 RPS6KA3 RRP7A RUNX1 RXRA RYBP S100A10 S100A4 S100A6 S100P SAMSN1 SAT1 SEC31A SELL SELPLG SEPTIN11 SERPINA1 SETX SF1 SF3A3 SFPQ SGK1 SH3BP5 SLA SLC25A3 SLC25A37 SLC2A3 SLC38A1 SLCO3A1 SLMAP SMAP2 SMPD3 SNAP23 SOS1 SPNS3 SREK1 SRSF2 SSH2 STT3B STX7 SYNE1 TBC1D10C TCF25 TMC8 TMEM273 TNIK TOMM7 TPP1 TPT1 TRA2B TRAPPC1 TRIP12 TSC22D3 TUBA1A TUBGCP4 TXNIP UBE2R2 UNC13D UPP1 UQCRB VIM WARS1 WAS WASF2 WDR6 XKR8 YPEL3 ZFP36L2 ZNF106 ZNF394 ZNF652 ZYX

Column: ALL-80-570-s003.xlsx-C5-ensembl_gene_id
Genes (290): ABHD2 ACER3 ACSF2 ACSL4 ACTN4 ADGRE1 ADGRE2 ADGRE5 AGO4 AKT1 ALOX15 ALS2 ANXA6 ARAP3 AREG ARHGAP10 ARL4C ARPC3 ARPC5 ATG4B ATM AVL9 BASP1 BCL6 BHLHE40 BIRC3 BSDC1 BTG1 BTN3A1 C3AR1 CACNG6 CACNG8 CALM2 CAMKK2 CAT CCDC170 CCL3L3 CCL4 CCR3 CD24 CD302 CD44 CD52 CD55 CD69 CD74 CD84 CDK11B CEACAM1 CIITA CKAP4 CNBP COA8 CORO2A COTL1 CSF2RB CWC25 CYBB DAPK2 DBI DDX18 DDX6 DSC2 DUSP6 DYNLL1 EFHD2 EGR3 EHBP1L1 EIF3A EIF4B EML4 EMP3 ENTPD1 EVL FAM32A FBXO33 FCGR2A FES FFAR2 FGD3 FGL2 FLNA FLOT1 FOS FOSB FOXN3 GALNT6 GAS7 GFOD1 GMFG GNAQ GNAS GNG2 GRK6 GSTM4 H1-0 H3-3A HERC1 HIF1A HLA-A HLA-B HLA-DRA HLX HM13 HMGB2 HMGN1 HNRNPA0 HNRNPH1 HRH2 HSP90AA1 ID2 IER2 IFRD1 IKZF1 IL2RG IL33R IL5RA ILF3 IQGAP2 IRS2 ITGA4 ITGAM ITGAX ITM2B IVNS1ABP JUNB KDM5A LAMP1 LCP2 LDHA LGALS12 LGALS9 LITAF LPGAT1 LPIN1 LRRFIP1 LRRK1 LST1 LTB MARK3 MBP MEGF9 MKRN1 MLF2 MYD88 MYL12A NAA60 NADK NAGK NBPF10 NBPF11 NBPF14 NBPF20 NBPF26 NBPF3 NCF1 NCOA4 NDUFS6 NECAP1 NFIL3 NFKBID NLRP1 NSFL1C NXF1 ORAI1 P2RY13 PABPC1 PADI2 PAIP2 PAK2 PAPSS1 PBRM1 PBXIP1 PCSK7 PDK4 PDZD8 PGD PGLYRP1 PIH1D1 PIM1 PLIN2 PMP22 PNPLA6 PNRC1 PPDPF PPP1R18 PPP2R5A PRKAR1A PRPF38B PSAP PSMA7 PTBP3 PTEN PTPN12 PTPN7 RAB3D RALB RASSF1 RBM3 RCSD1 RELA RFLNB RHOA RNASE2 RNF149 RNF24 RPAP3 RPL14 RPL27A RPL30 RPL31 RPL34 RPL35A RPL38 RPS13 RPS14 RPS27 RPS29 RPS6 RPS6KA3 RRP7A RUNX1 RXRA RYBP S100A10 S100A4 S100A6 S100P SAMSN1 SAT1 SEC31A SELL SELPLG SEPTIN11 SERPINA1 SETX SF1 SF3A3 SFPQ SGK1 SH3BP5 SLA SLC25A3 SLC25A37 SLC2A3 SLC38A1 SLCO3A1 SLMAP SMAP2 SMPD3 SNAP23 SOS1 SPNS3 SREK1 SRSF2 SSH2 STT3B STX7 SYNE1 TBC1D10C TCF25 TMC8 TMEM273 TNIK TOMM7 TPP1 TPT1 TRA2B TRAPPC1 TRIP12 TSC22D3 TUBA1A TUBGCP4 TXNIP UBE2R2 UNC13D UPP1 UQCRB VIM WARS1 WAS WASF2 WDR6 XKR8 YPEL3 ZFP36L2 ZNF106 ZNF394 ZNF652 ZYX

Column: ALL-80-570-s003.xlsx-All-Unnamed_1; ALL-80-570-s003.xlsx-All-Unnamed_14
Genes (78): ACAP1 ACTN4 ADGRE2 ALOX15 AREG ARL4C ARPC5 ATP2A3 AVL9 BTG1 CAT CCDC88B CDK11B CHD1 CYBA CYSLTR2 DAPK2 DDX21 EEF1A1 EMP3 FFAR2 FLNA FOS FOSB GNAS H3-3A HIF1A HLA-B HSP90AA1 IL5RA ITGA4 ITM2B LAPTM5 LRRFIP1 LST1 LTB MARK3 NAMPT NAP1L1 NBPF14 NCF4 OAZ1 PBXIP1 PDK4 PIM1 PNPLA6 PNRC1 PTBP3 PTEN RGS2 RNF149 RPL34 RPLP1 S100A4 S100A6 S100A8 S100A9 SAMSN1 SAT1 SDCBP SFPQ SMAP2 SMPD3 SORL1 SP110 SRSF11 SSH2 STXBP2 TCF25 TMSB4X TPT1 TRA2B TRABD TSC22D3 TXNIP VSTM1 WSB1 ZBTB7A
